Paper: PMC2585085
Gene lists read by software from the paper's tables and supplementary files (Rummagene). Names were converted to human gene symbols, whatever the organism studied; row order is not kept.

Column: 1471-2474-9-149.nxml--Gene_Symbol
Caption: factors or growth factor receptors showed > 2 fold-difference on the microarray hybridizations (Table **5**)  Transcriptional profiles of growth factors present on equine cDNA microarrayBMP2BMP4BMP6BMPR1ABMPR2CTGFFGF2FGF10FGF18FGFR1FGFR2FGFR3FGFRL1GDF5GDF6GDF10IGF1IGFR1IGF2RIGFBP4IGFBP5IGFBP6IGFBP7TGFβ1TGFβ1L1TGFβ2TGFβ3TGFβR1TGFβR2TGFβR3TGFβRAP1
Genes (23): BMP2, BMP4, BMP6, BMPR1A, BMPR2, CCN2, FCGR1A, FGF10, FGF18, FGF2, FGFR1, FGFR2, FGFR3, FGFRL1, GDF10, GDF5, GDF6, IGF1, IGF2R, IGFBP4, IGFBP5, IGFBP6, IGFBP7
